Paper: PMC8815408
Source: Rummagene, which extracts columns of genes from supplementary tables. Genes are given as human symbols even where the study used another organism, and not in the table's order.

Column: ijmm-49-03-05090.nxml--Gene_symbol
Caption: Subsequently, two interactomes were constructed: The first one involving 119 nodes is described in **Table I**  Genes included in the molecular networks depicted in Figs. 3 and 4ACE2ADAM10ADAM17ADAMTS13ADRA2CADRB1ADRB2AGERAIM2ANGPT1ANGPT2AURKAC4BC5C6C7C9CASP1CASP10CASP9CCL2CCL3CCN2CD3DCD3ECD3GCD4CD40LGCD8ACD19CD46CDC20CDCA3CRPCSF1RCSF2CXCL10CXCL8CYP11B2CYP2C19CYP2C9DDX58EDN1EPOF2FCGR1AFCGR1BFCGR2AFCGR2BFCGR3AFCGR3BFGF7FKBP1AFN1FOSGNB3GZMAGZMBGZMHHLA-AHLA-BHLA-DRB1ICAM1IFI16IFNA1IFNG (IFN-γ)IFNL1IFNL2IFNL3IFNLR1IKBKGIL10IL10RBIL12AIL12BIL17AIL18IL1AIL1BIL1RAPIL3IL33IL36GIL4IL5IL6INSITGA2BJAK1JAK2JUNKCNE1KCNH2KCNJ2KCNQ1LCN2MMP1MMP2MPLMS4A1MS4A3MUC1MYD88NCAM1NFAT5NFATC1NFATC2NFATC3NFATC4NFKB1NLRP3NOD2NOS1NOS1APNOS3NTRK1NTRK2NTRK3OLFM4P2RX1P2RX7PDGFAPECAM1PLAURPPP3CBPRF1PTGS2PTPN11PYCARDRENSCL11A2SCN5ASELESELPSERPINE1SERPINE2SFTPCSFTPDSHC1SIGIRRSLC11A2SOCS1STXBP2TBK1TFTFPITFRCTGFB1THPOTICAM1TLR2TLR4TNFTNFRSF1ATNFRSF1BTRAF3TYK2VCAM1VEGFAVKORC1VWF
Genes (158): ACE2, ADAM10, ADAM17, ADAMTS13, ADRA2C, ADRB1, ADRB2, AGER, AIM2, ANGPT1, ANGPT2, AURKA, C4B, C5, C6, C7, C9, CASP1, CASP10, CASP9, CCL2, CCL3, CCN2, CD19, CD3D, CD3E, CD3G, CD4, CD40LG, CD46, CD8A, CDC20, CDCA3, CRP, CSF1R, CSF2, CXCL10, CXCL8, CYP11B2, CYP2C19, CYP2C9, EDN1, EPO, F2, FCGR1A, FCGR2A, FCGR2B, FCGR3A, FCGR3B, FGF7, FKBP1A, FN1, FOS, GNB3, GZMA, GZMB, GZMH, HLA-A, HLA-B, HLA-DRB1, ICAM1, IFI16, IFNA1, IFNL1, IFNL2, IFNL3, IFNLR1, IKBKG, IL10, IL10RB, IL12A, IL12B, IL17A, IL18, IL1A, IL1B, IL1RAP, IL3, IL33, IL36G, IL4, IL5, IL6, INS, ITGA2B, JAK1, JAK2, JUN, KCNE1, KCNH2, KCNJ2, KCNQ1, LCN2, MMP1, MMP2, MPL, MS4A1, MS4A3, MUC1, MYD88, NCAM1, NFAT5, NFATC1, NFATC2, NFATC3, NFATC4, NFKB1, NLRP3, NOD2, NOS1, NOS1AP, NOS3, NTRK1, NTRK2, NTRK3, OLFM4, P2RX1, P2RX7, PDGFA, PECAM1, PLAUR, PPP3CB, PRF1, PTGS2, PTPN11, PYCARD, REN, RIGI, SCN5A, SELE, SELP, SERPINE1, SERPINE2, SFTPC, SFTPD, SHC1, SIGIRR, SLC11A2, SOCS1, STXBP2, TBK1, TF, TFPI, TFRC, TGFB1, THPO, TICAM1, TLR2, TLR4, TNF, TNFRSF1A, TNFRSF1B, TRAF3, TYK2, VCAM1, VEGFA, VKORC1, VWF
